Paper: PMC7548099
Gene lists read by software from the paper's tables and supplementary files (Rummagene). Names were converted to human gene symbols, whatever the organism studied; row order is not kept.

Column: CTM2-10-e200-s008.xlsx-S2A-Table_S2A_DEGs_comparing_moderate_cases_to_healthy_controls
Caption: Table S2  Click here for additional data file
Genes (981): SPDYC ASPRV1 FAM20A MSC SAT1 PISD IRF2 CFL2 GGH OSM COL6A6 TAL1 CXCR2 TEX29 CD99 FAM81B OSMR CXCR3 ANKHD1 TUBB1 LOC730098 CSF2RA ABTB1 UQCRB MKI67 DNPH1 TMEM86B ABHD3 S100A10 KIF20A ENC1 SORL1 HMGA1 H1-1 EGR3 CDC45 H1-5 CEACAM4 LOC105369669 CCDC200 SUMO3 THBD FSCN2 CSNK1A1L MMD PRKG1 FCHO2 PI4K2A H2BC15 H2AC19 C11orf65 SPATA16 OLIG2 MORN2 BNIP1 MCC NFE2 CYP17A1 NCF4 CD300A BIRC5 MRPS2 NIBAN1 TOX2 NACAD F2RL1 FLVCR1 TPX2 APC2 PDC NSUN7 MPZL3 IGF1R ERLN DHRS12 RPL36AL AQP9 NME1 RCAN2 PRKG2 RSL1D1 ENDOU HSPA6 LYN GPR17 RAD23A MBOAT2 THOC5 PIP5KL1 CXCL5 CLEC18B SLC35F2 CRACDL PACS1 KCNJ2 CIB3 KRT72 CYP2A7 RASSF2 RGS2 ATP7A CDCA7 HMGB3 TSPAN9 PTPRN2 CHST10 KCNS1 RNASEL NPL PLK4 PIANP LILRB4 TMEM272 RASGEF1B ARMC3 GP6 NFASC STEAP4 TNFRSF10C MMP24 SYTL4 ANKS1B CLEC4E SLC7A5 ADAM20 MX2 LRG1 MORC1 OXER1 ITGB8 CRIP1 MMP14 CEP170B ADGRV1 GNRH2 JPH3 ANXA2 TMEM252 PRSS8 TRANK1 ACSM6 RICTOR BTG2 FFAR2 GNRH1 MEF2B DCBLD2 H3C11 ADGRE3 ZNF579 CA8 TBC1D7 MFAP3L MBOAT7 SPDYE16 MT1E N4BP1 PFDN4 PLIN5 PIGA ZDHHC18 IFRD1 CFAP73 POU5F2 SLC12A1 HJV TTC36 CD69 MPZL1 STX19 SLC45A4 IL6R KDELR3 IFNAR1 ESCO2 SOX2 ASF1B IGF2R SPARC GPR21 CD8B CCDC125 CLEC9A TNFRSF9 MAPRE3 SLC44A2 CIZ1 SELP CH25H DUSP10 DCTN6 KCNRG PCP4L1 FAM186B SMAD6 KIF2C CHI3L1 FKBPL ICAM3 CCDC25 ANGPT4 AHR ABHD16B WASF3 EGF PHC2 CENPW CD70 RGS18 IFNK MNDA CCDC175 ARPP21 SHLD3 TNFSF10 TECPR2 KPNA2 TIAM2 GPR157 FRAT1 KITLG GCA TMEM92 SNRPD1 ORAI2 POLA2 WWC3 TMEM53 H2AC17 MAK AVPR2 SOFU1 ORC1 SH2B2 SHCBP1 GFI1B INKA2 SPMIP6 LYSMD1 LIN7A GGCT H2BC21 PKDREJ ERICH3 SLC10A1 NUSAP1 CPEB2 RYBP MPPE1 LYSMD2 ATMIN PPARG SPATA1 TNFRSF1A MLF1 SLC44A3 CCNA2 CDH6 STXBP5 DAPP1 LOC107987269 COL18A1 DDX54 DUSP1 NDUFB6 PTGFRN SYCP3 LY96 NABP1 F11R ARL13A GPR22 S1PR4 RAB26 QTGAL ANKRD35 RGCC SNX10 PF4 OAZ2 CCDC121 ST3GAL2 SSH2 CAMK1D SAMD1 RAB11FIP1 BLOC1S3 TMEM91 SERPIND1 SLC43A3 RNF222 ZNF750 ARL4A MTHFS IER2 NT5C3A SMARCE1 GLMP LSM3 HECW2 MAP1LC3A MYOM2 MEPCE ADGRG2 EVC WFDC3 PHF24 CDK1 BEX3 SERPINE3 ATP6V1B2 H2AC25 GRIP2 IRAG2 BTBD8 HBEGF MXD1 CATIP CCDC102A NFAM1 RGL2 PINLYP SACK1D DYNC1LI1 ANXA9 SRM GRAMD1C IL21 PGGHG KIF4A CDCA2 TRPM6 ANO2 H3C2 KIF27 MT1G GPX3 SH3TC2 ARAP1 PKN2 CKAP2L RAMP3 KLHL33 STMN1 MYBPH ANXA1 B3GNT7 FOSB PRC1 ENPEP GAS2L3 IFNG SRD5A3 POLR2K DTL NOP58 ART1 NRAS KATNBL1 TFPI VMP1 ANGPT2 TMEM154 SUSD6 PEDS1 CCR1 RHCE ORM2 PRKAR2B FBXO40 CPQ TICAM1 TLR1 GJB7 CFAP20 NCOA4 CYP3A5 HEPH TRPC5 STAR TBC1D14 AMN1 ASPM TEK TMEM88 CCNG2 H2AC16 P2RY13 SPC24 CDH2 LIX1 INPP5A FAM174A SBDS ADAM8 SIRT3 JPT1 EEPD1 PEX11G YBX1 EXOC3L1 HFM1 BEST1 SPOPL TMC4 DOCK5 RWDD1 M1AP ATG16L2 RUBCNL GRIK4 KIAA0513 PDE5A HELZ2 GNAZ JUN H3C12 VPS8 STK40 DNM3 CADM4 LTBP1 SBNO2 SPDYE5 LSMEM1 POLR1F ATP6V0B DGAT2 ZNF230 E2F8 FCGR2A SEMA4B RHNO1 DLGAP5 IFT56 BID KLF4 CYP2F1 IL6 TMEM71 EYS MEFV MAGIX STYK1 RNF103-CHMP3 CASP5 TSPYL6 CFAP92 H3-3A ITM2B TOP2A MRPL9 UFC1 CAVIN2 HSH2D KAZN EFCAB12 SMOX CELF3 PPP1R27 MEX3D PPP1R35 BANP TTC7B PTAFR CIMAP1C TTC21A NDEL1 AEN MNMIP1 RIPOR2 APOL2 VCAM1 LOC112267992 MCM4 SLC47A1 KCNJ6 FSCN3 SKA2 HSD17B11 HJURP B3GALT2 PTTG1 H2BC14 LRRTM2 SLC19A1 NADK ERFE BUB1B TTC34 PF4V1 GRHL3 KIF11 CANT1 PMEL DRC7 KISS1R SMIM5 ESRP2 ZFYVE16 TRIM52 FAM86B2 KIF18A ERICH6 UGT2B28 IFFO2 ALK TST TVP23A MFSD6L LDHAL6A UBE2B XRRA1 FFAR3 RTL5 CEMIP TRPM5 NRXN1 INSL6 CSF2RB SLC4A10 ZACN DPEP2 TTK TNFSF4 CD46 ZCRB1 FLT3 ZNF66 PRSS35 CAPNS2 SEC14L1 NARF DEPDC4 PPP4R1 CLSPN H3C7 LENEP ZNF396 PFKFB4 FRAT2 MAP3K7CL ZBTB43 BMAL2 KLF10 OR2B6 RNASEK GCC1 RXFP4 OXTR SKA1 TUBB6 SPX BTG3 SLC13A4 CCDC17 CP CCDC80 LIMS2 CD8A TBC1D3G FPR1 PGAM2 P3H3 TSPEAR PRRT1B AXL DPEP3 LITAF AANAT BTNL8 IGSF6 LDLR BEAN1 EIF5A2 RPS24 LIPN ENKUR TSEN34 PRNP PHLPP1 CHST15 KIF18B NES REPS2 MINDY1 SMPDL3B DPM3 ID1 MYH7B H3C3 LRTOMT MRPS18C PTPMT1 SNRPA HSD11B1 TRNP1 PRXL2C MEGF11 CKMT2 GNAT2 ARMH2 CLEC4A PBX2 PLPPR2 LMNA KCNB1 SOD2 CHRNA10 STK38L GDPD3 ID2 SPINK7 FGD1 SLC40A1 AKAP19 SCGB3A2 BAG3 KLHL21 LRIF1 TP53INP2 CDC42EP1 MPZ SSBP1 TSSC4 ISOC2 LCA5L CALB1 EIF2A CCDC126 ABLIM3 CA2 DHFR SPATA32 LAMTOR4 DNAAF11 PLXNC1 GNMT EGLN1 GHRL HEATR5A GRIN3A B3GNT8 BCL7B CEACAM3 CLXN ANGPTL1 NOTCH2NLB TAC4 RPL26 TLR6 OR52W1 ZWINT CKLF CXCL6 NPIPA5 AP5B1 DISC1 MBD6 ANKRD9 LGALSL DNAJC2 ERV3-1 KDM4B CYP4V2 TNFSF14 GJD3 NET1 LIMS4 GNG11 PLEKHG3 TNFSF9 CABP5 AOC3 ELOVL7 RNF24 SLC23A3 IFNAR2 MXD3 CMTM2 PIK3CD VEPH1 ATP8B1 DEF8 SLC6A6 STAT3 SLC16A3 TRMT6 CEP19 RAF1 PGAM4 AP1M2 SDCBP CDCA4 ST6GALNAC2 FAM3B CHMP3 TMEM234 MYLK IGSF23 TREML1 BRSK2 FNIP1 FCGR2B ARFIP1 NPEPPS TGFA RBM3 MCAM RHOB TAFA2 CCDC148 LRRN2 C5AR2 CACNB4 IRF7 ZNHIT2 ELAPOR1 GOLIM4 ARL10 CYTH4 MSL1 CLEC17A DOK7 CIMIP5 IRAG1 KCTD4 FMC1-LUC7L2 SLC45A3 GK PRKCZ C13orf46 PPP1R3B SNX11 NAGK RGS1 CSF3R NRBF2 FCGR3B E2F7 H3C8 CALR H2AC11 SCRT2 FAM53C LYVE1 SLC5A9 OLA1 KRT13 MARCO ZNF639 PEAK3 SLC25A10 METTL24 COL10A1 CEP55 FCGRT UBE2S BEND2 ZBTB34 EZH2 ANGPTL7 SRSF12 C17orf107 NSA2 PLXNB3 RASSF8 MAP2K4 ESR2 ANLN ZNF117 SLC6A13 ALOX12 CD300LD PAK1 RMI1 CPLX2 OSR2 ARHGAP11A LGALS3 CNRIP1 HRH2 RIGI NODAL SPATA31H1 RRM2B TIGD3 H2AC14 VWF LTC4S KNL1 RRM2 RPS28 MXRA7 YPEL3 CTSW STX8 ARHGAP25 OMD KRTAP16-1 MMP1 CENPM H2AC13 TNIP3 CDC42EP2 ZNF200 DUSP4 CTXN2 RPGRIP1 PPBP PPP1R1B TCEA2 ARHGEF10 RAPGEF3 PLAC9 IL27 POLR2M CXADR PPCDC RERE SNRPF CCDC43 H2AC12 IKBIP TIPE2 LOC105372704 H2BC18 RPS6KA5 LAT2 JAML KLF9 ZBTB1 H2AX CITED2 NEK2 CDHR5 HDIP1 SLC25A23 VIM ANGPTL2 XKR8 ST8SIA4 IP6K1 FAM186A GAB1 SLC43A2 LAMB3 TGFB1I1 KCNJ13 RNF39 OSBP2 IL24 TAF9 C3orf62 NLRP12 CENPF TROAP TRIM64B ABHD5 EIF4A3 PIP4P2 HCK R3HDM4 SPTB PTGS2 IFT70A P2RY12 PLSCR2 ZNF552 FPR2 SLC22A7 HS3ST3A1 PDCL3 AK4 ZNF674 CEP43 ANGPT1 PDZD2 H1-10 MCM2 CLDN5 RAD51AP1 TEDDM1 PCLAF CFAP210 MORN1 TAS1R3 CCDC150 FAP SIGLEC7 CTAGE9 NHSL2 H1-4 GLT1D1 PTRHD1 VIL1 DNTTIP1 CARD8 MAP7 PACSIN2 IFITM5 CCR3 SIRPB2 TGFBR2 PADI6 LYST METTL21C ATP2A1 NLRP9 OR6N1 STX7 STX3 WLS CASS4 PLEKHG6 PER1 DENND5A TMCC1 SPSB1 LAIR2 MRPL10 ST3GAL6 ACO1 CNNM2 S100P SMAD7 ZBTB18 GPT MYBL2 SH3BGRL2 ARL11 AOC2 CHRNE PRG4 GPX2 NOTCH4 ISL2 CXCR1 NOTCH1 CABP7 FABP5 STARD4 IL36R TDRD12 JAKMIP1 MAPK6 NFXL1 TSBP1 TMEM97 MSRB1 WEE1 ANKUB1 DHRS13 HRH4 H2BC13 EMP1 GLI1 GPATCH4 TBC1D30 CCNE1 SLC1A2 APBB1IP LOXL4 ACOX1 NECTIN4 HSDL2 DPYSL2 INSYN2B SOCS6 SLC67A1 TMCC3 KDM6B TALDO1 NCF2 PCYT1B CHMP5 CYBC1 SNX32 LRP10 FXYD5 XK

Column: CTM2-10-e200-s008.xlsx-S2B-Table_S2B_DEGs_comparing_severe_cases_to_healthy_controls
Caption: Table S2  Click here for additional data file
Genes (1392): POLE2 KITLG KLF6 DYSF LIPM HMGB3 ZNF334 FAM3D GYPA TNFRSF18 EMP1 HBB TMCC2 THSD7A C1orf226 RAD23A FBXO15 MYOT TDRKH DLGAP5 SIL1 CDKN2C HYDIN CD200R1L ANK2 ABCB5 PPARGC1A GNAO1 HSD3B7 C1orf146 FOXO3 OPLAH GRB10 XK EBI3 C1orf74 GRM3 RNF11 H3C3 H3C8 MTMR8 SH3PXD2B MS4A4A ZDHHC19 FKBP9 LRRN3 DOK6 B4GALT6 RUNDC3A SPTA1 YBX1 ZYX S100A12 SLC71A2 P3H3 TTC5 ISCA1 ARHGDIA SEC24A HDGF PIGA CLEC4D PPFIBP1 TRAK2 TLE1 OSBPL9 ZNF414 ZFP82 BAG1 ROGDI DNASE1L3 UBAP1L TCN2 FAM43A LDHA RAB13 C3orf18 ASPH PRSS35 MACIR ZNF502 ARG1 RABGEF1 ZNF559 MAP3K7CL CR1 RARB KLHL10 IL4R ESPL1 NT5DC2 VCF1 RTP4 SEMA3A ANLN CSGALNACT1 DHRS3 ASCC2 DHCR7 RHEBL1 C3AR1 COL6A6 PRG4 PADI4 EGLN3 IFIT1B GALNT2 MICAL1 TRIM55 MAN2A2 UPB1 GPR160 CCNA2 YOD1 IL4 MMP11 ABLIM1 SPRED1 TXNDC8 CDCA5 WNT10B ZFP30 CDH2 KLF9 OSGEPL1 SCG3 GADD45G KIF4A GRN CYP2F1 ELANE CEACAM8 KCNJ10 TLCD4 KLHDC1 TP53I3 AURKA ARHGEF35 SLC28A3 BSND FAM186B GALNT5 TNK1 GYPC HEMGN NOPCHAP1 ENPP3 SLC6A8 CCDC200 TRMT6 AKAP5 TSPAN7 TMIGD3 TARM1 SEL1L3 KIF14 GAPDH RASGEF1A BAIAP2L1 KLRC1 FOXM1 ARHGAP24 IER3 STKLD1 CLINT1 FCER1G CLEC4C MAPK7 KIF26B AKR1C3 KLRF1 PLEC ITPRIP IRAK3 MXRA8 MTUS2 ESCO2 ATP11B SLC5A3 OLAH BMAL2 NECTIN4 HEG1 LRRC2 SNCA MPP1 SPC25 TMEM8B DMTN DOC2B CTH HBD ARID5B TBC1D22B LRRC75B PFKFB2 NME4 ENTPD7 LRRFIP2 KLF14 KLC3 LRRN1 DNAJC6 RGL4 FOSB HYKK ENPEP ZNF865 KLF4 NCKAP1 CP PRTN3 STS VSIG10L HP ZNF519 ZNF709 P3H2 WFDC3 IGSF9 PDZD8 SPATA31H1 GPR180 CXCL5 CHIC1 UBE2J1 DYRK2 STOM BLVRB ZIK1 SLC34A3 EID3 STK17B GTSE1 UBAP1 ALK LYL1 CENPU SGIP1 ICAM5 CDC25A ZNF419 COL13A1 RAB3A HOXC5 SGMS2 HBM MXI1 CEBPZOS LDLR OSBP2 FOSL1 ZNF469 ARHGAP11A TRIM64B KLHL33 GNG11 GYS1 ZNF696 SLC45A3 MCOLN3 INHBA KIF18B DYNC2H1 TUBA4A PTMS CHDH BAZ1A IGIP PRG3 STX11 ADAM32 TARP ADAMTS1 IL1R1 MMP27 ZNF281 C8orf88 NDRG2 SLC1A3 PYCR1 CHCHD10 USH2A IL1R2 RHOF CKAP4 ARHGEF10 OPHN1 MARCKS ID3 GZF1 CDCA2 SMIM1 UHRF1 PRL CNGA4 GMPR OR2A4 NAALADL2 PDLIM4 ANO10 RORC NCALD GYPB SEMA6B BTBD17 CBX4 APOBR CYB561 ALOX15B SPC24 SEMA4F SOX13 RAB3IL1 KIF11 SMPDL3A ADGRB2 LMTK3 ZWINT HJURP DIAPH3 RBM38 SAPCD2 F12 GADD45B GYG1 RNASE1 SHKBP1 PAIP2B TMEM132D INCA1 EXT1 DENND11 RCAN1 ID1 ZNF547 PIM3 DLG5 TXNDC11 HBEGF DDAH2 TOP2A ZNF420 PHTF1 PEX11A INSR RAB27B SRPK1 ZMAT4 TOB1 ZNF528 STAT4 MPP7 NACC1 BMX SPMIP8 TAS2R19 B4GALT4 HBQ1 LILRA5 MYO1B C11orf16 RALGAPA2 MATK SRP14 CREG1 SPATC1 ERICH3 PDZD9 ADCY3 ZNF584 SLC66A2 PTPN4 SWT1 TOR4A GPRIN1 C13orf46 PLSCR3 CYSTM1 GNLY ELL3 GPR157 ZNF681 SPECC1 SLC2A3 GPM6B VRK1 CCNB2 TARBP1 SAMSN1 ADAMTS2 SLC38A5 SMIM32 PLAC8 FAM117A CD247 GRHL2 RTN4 SAP30 SLC51A ICAM2 ICAM1 TCN1 SLC29A2 MMP28 ST8SIA6 GPR174 RNASE2 CR1L PGD RGS1 GRAMD1A CCL20 MRC1 TMC3 DCUN1D1 HOXB3 RAB27A FCER1A ANXA3 H2AC17 STAB2 GPA33 ENDOU ZNF671 CCDC89 CNTROB PFKFB3 SPTB SLC6A9 TNFAIP3 DGKK JAG1 LOC102723475 KLRB1 RIMBP3B ZNF416 PDZD4 KLF5 GGH RMI2 ARHGAP29 COLQ CNTLN GNG5 CDYL BIK PDE6C TICAM1 ZNF780B GAS7 KRT18 LCN8 PLA2G4B COL10A1 CCDC85C CD63 GLRX5 EREG MMP19 TRIM58 AMIGO1 PTX3 TMEM218 ZNF226 CTSF DNASE1L1 CST7 PPM1N TMEM204 BPGM KCNMA1 TK1 PCGF2 LEFTY1 PLBD1 HMGB2 KAT2B CMTM1 IL23R BBOF1 IRF2BPL ADIPOR1 TACSTD2 STOX2 E2F8 TDRD12 NECAB1 TAF4B LOXL1 CREB3L3 ING2 EXO1 PTGDR SYNE1 CA1 H2BC14 MUC1 DPY19L3 PLCD3 SFXN5 FAXDC2 RRBP1 C9orf153 NQO2 DYRK3 SRM BCDIN3D TP53BP2 OPTN CD177 NFKBIA SIRPB1 FOXN2 CEBPD VASH2 TXNDC5 TIMP4 EIF2AK1 HS3ST3A1 TRMU EPAS1 C5orf34 RGMA DPY19L4 PNPLA1 APOL4 MMP9 CDC14C ST6GALNAC4 SKA3 DNAJA4 ZNF283 KIF23 RBP5 LONRF3 MAP2K3 PTGER3 CFL1 CNR1 ZACN SPRY2 SPINK2 TRIM10 NRXN3 HEATR4 TMEM14A FAM151B SHBG UBAP2 UBE2H PTPN14 TDRD9 VIPR2 ZNF607 PCLAF CROT TBCEL PDZK1IP1 SPMAP2L F8A1 SLCO4A1 TAS2R3 SPMIP2 ANXA1 ADAMTS5 GOLGA6L9 CPNE5 PDE2A KCNN3 ZNF568 ZNF365 CDKN3 H2AC12 C9orf78 TMEM52B NTRK1 HTRA3 BIRC5 ANKRD1 AJAP1 STIL ROBO4 SPAG5 GLI3 ESRP2 H3C12 ALAS2 H2AC11 RUMY1 NEK2 AKAP17A ZBTB43 S100A11 PLTP PLCE1 ERLIN1 CENPE STXBP1 HK2 PCDH1 MCF2L IGF2BP2 LTF ACBD7 CPEB4 PKP2 SLC4A1AP H1-4 SLC9A8 TMT1B FAM178B RORA ZNF626 SDC2 RPS21 FAM89A DEPDC7 RRP12 AMDHD2 PLIN1 RASSF1 ALCAM PFN1 TNFSF15 FBN1 VIM CDHR3 AGAP1 RAD51AP1 CDH1 FEZ1 CHMP4B ITIH2 CDC6 LAMA2 TRPM2 PDE6H RIN3 MISP3 ZG16B PPP2R3A ATP2C2 PRH2 ARMC12 ZNF530 KLHDC8A CENPI ZNF287 ZBED2 RAB7A CH25H ARL8A MCM2 RTKN ORC1 PPARG ADGB OAT CERKL RAB19 KLHL3 MYBL2 SQLE CCIN GLB1L2 MZB1 UPP1 CORO2A DACH1 TXN UBB WDR62 KNL1 FCAR EME1 ACSL3 RTL8A ITGAM MND1 RBM11 TRPC5 KMT5A HPGD ZNF354C CSGALNACT2 CYP19A1 KIF18A SOX6 IL24 RGCC RPIA NMUR1 H3C2 OR2W3 CD44 SAMD15 EXOSC4 PPDPF SERTAD2 SEMA4A SIAH2 CDO1 PODN DCAF12 CACNB4 MOSPD3 RELN CD55 PCOLCE2 SLC7A5 IL6 TROAP ASPM COL9A2 AP3B2 ARVCF ARL13A HPN ARPP21 ITGA2 DTL SKA1 WASF3 APBB2 CARNS1 BTNL3 CABP5 SCN7A SPATA2 SCN5A HSPE1 RARG FLT4 SLC60A1 CDHR1 HGF NFIX AKIRIN2 LSMEM2 KLHL2 AP3S2 LGALS3 PLAA FN1 SELPLG RAC2 CMKLR1 CAMSAP3 NR4A2 TMEM54 C11orf42 RPL39 SERPINA10 TSPAN5 JCHAIN FSTL4 CLSPN MERTK CDCA7L SOCS2 TTC34 PNPLA2 HIF1A DHFR ABCB1 CHCHD6 PROX2 LRRC46 DACT3 SH2D1B ARK2C IVD SLC26A1 SLC24A5 CITED4 MVD DZIP1L FLT3 PLAU ADAMTS3 SLC25A15 CD163 SCD SERPINB10 ZNF296 IQGAP3 NECTIN2 TLR5 LOC102724594 ANXA5 RNF10 H3C7 H2AC16 SLC27A2 TMOD1 ALG10B KIF2C FOXC1 DPY19L2 SLC9D1 POLQ PSMF1 KIF20A CTSE METTL9 HBG2 NR5A2 FLNB ATP6V0C PTBP2 MCEMP1 NDN CLSTN3 IRGQ EZH2 TENT5C NTSR1 PALLD RAD23B CPA3 TMED8 ARL10 EVI2B AMOT NUCB1 RPL36 SLC9B1 DNAAF8 ANGPTL3 MT1E GUCD1 ARHGEF17 MELK USP6NL DLC1 SLC13A4 RPS18 LRFN2 UBALD1 NCKAP5 CTNNAL1 CDC42BPA PLP2 CD24 H4C2 FLOT2 LBH LRP2 E2F2 TIFAB TESC SLC4A10 SNED1 KCNE1 PPBP ZNF441 ZBTB7A NINL MLLT1 PHLDB2 DNAJB11 CDC42BPG CD160 S100A9 H2BC9 IL21 IFITM10 RIMS2 CDHR2 CDC25C ZDHHC15 BPI CTSB ADGRD1 H4C16 BCL2L1 CD226 EBF4 SEZ6L TMEM120B RARRES1 AHSP ATP9A SPATA21 CDC45 GBA1 MYH9 H1-5 RPS29 UGCG TOM1 GADD45A ZNF248 GJB6 RANBP9 BCORL1 POR ARHGDIB EMILIN2 NETO1 PALS1 SEC14L4 ELL2 KL MISFA IL17RA B3GNT4 SLC1A5 HMGA1 SERINC2 MAFG TFRC NEDD4 IL18RAP B3GNT2 MSL3 OLFML2A ZFP92 ARHGAP42 TMEM63B STK33 ABCC11 CDADC1 CEP126 KRT1 RNF182 GXYLT2 HEPACAM2 CHKA GPR37L1 PTCH1 C1orf162 ANKRD22 CXCL2 H2AC14 DYNLRB1 NFKBIB NDST2 RIOK3 MAFA ORM2 STRADB GRAP2 HDC BAG3 GRINA APOA2 FBXO9 DNAAF1 GUK1 ELAPOR2 CARM1 DPEP1 KEL H2BC12 AURKB FLACC1 IL18R1 TP53I11 FAM209B BSG CDC14B BEND2 SFRP2 MS4A2 PRSS23 TSEN54 BCL2A1 MYADM TNS1 HCFC1R1 OLR1 MBD2 NFKBID PPP1R15A BUB1B CACNA2D3 RBBP8 JMJD6 BHLHA15 TMTC1 CFAP97D2 DDA1 JDP2 METTL21C CISD2 RPS27A TLE2 ARLN PLK4 ZNF17 SELENBP1 NET1 B3GNT5 SDC1 ACTL7A OXTR FBXO6 IFT140 LRRC70 DIAPH2 TG DEPDC1B CENPM TIPARP ZNF517 ST6GALNAC3 TAS2R39 MACC1 GPR22 ANOS1 KLF10 MCOLN1 FKBP8 STEAP3 MFAP3L C11orf65 ACVR2B FBXO7 GM2A RPS14 ANKRD33B PER1 SEC62 CITED2 LIPF TICRR ALOX5 CACNA2D2 NRP1 SYCP2 ERBB2 ENKUR CYGB SHROOM4 ECHDC3 ZBTB9 ZNF554 FRK H2AX TEX2 CYP51A1 CENPF ATP1B2 SBSPON AKAP19 ERG ALOX5AP DEGS2 PRPF40B CARD6 ADAMTS10 TST CDK1 SESN2 UBALD2 SLC26A6 PASK RRM2 PRC1 SNX3 RNF222 ACVR2A C6orf132 TAFA1 SYN2 ITGB8 ZNF550 CD83 QSOX1 NT5DC3 TTK TBX6 PLEKHA1 OSCAR RAB2B LYSMD2 CD200R1 TUBG1 NUF2 DST PLK1 KLHL15 LCNL1 CYB5R3 KIF15 DUOX1 TXK C1QC ZFP14 PRR5L GCSAML CFAP210 MYBL1 EPB42 ATP10A SPON1 RDM1 NPR2 ALDH4A1 SLC1A7 BNIP3L LGR6 CAMKK2 ABCA13 CYYR1 USP12 PXK HMMR CD1C TMC5 SPMIP5 PCNX2 MAPK6 MOCS1 SEMA4C DCLK2 MBNL3 ADAM20 CCND3 KLF1 NSG1 PPFIA4 HBA2 ARL4A DCDC1 MYO10 DDIAS E2F7 VNN1 DEPDC1 TBC1D3L GLDN TSPO ANKRD55 KLRD1 ECT2L IL10 JPH3 CCR6 VPS9D1 IRAK2 BCL2L15 ITGA7 MLNR RASIP1 TPX2 CRISP3 PTPRG H2AC19 OR10G2 NR1I3 FKBP5 GRIN3A PSTPIP2 GPR84 TUBB2A RCVRN RGS17 ZNF549 CEACAM6 NFKBIE GATA2 CHST13 MOG TYMS ZFP36 HAGH DNAJB4 PLEK2 TIPE3 CKAP2L PLK3 CCDC39 RPL9 ELOVL4 YPEL4 MARCO ICAM4 NOS1AP TAS2R4 CDC27 KIF1B CRACR2B PYCR3 MGRN1 PLEKHG2 NCR3 MSRA CRYBB3 SHCBP1 SPINK8 ENO2 TBC1D8 EHF ARHGEF37 GSDME NUSAP1 CTAGE9 DMC1 PTPN21 TSC22D3 NPRL3 SLC1A2 SLC25A39 TTC36 GPRC5D ANKRD34B MKI67 ARL6 CDA MAOA AGFG1 ZC3H12A PIM1 SRGAP1 MCM10 SLC10A1 MEF2A YBX3 FABP5 ABHD17C ANGPT4 ZNF608 IDI1 CKMT2 ETS2 CIMAP2 ADM5 JMJD4 ACO1 GPR146 CHIT1 LOC105369669 COL7A1 VWCE RPL37A CAPG ZNF773 ATP8B4 ZNF540 MROH6 ACTR5 LPL CTNNA2 UBXN6 ADORA2A RPL35A KIAA0930 LARP1B GALNTL6 SEMA3B ZDHHC20 ZDHHC3 ZNF132 CLDN5 CDC42EP3 ARMC3 SLC37A3 UBE3D AQP1 WIPI1 ODAD4 WDR89 FCGBP DRAM1 SNURF TTC39B CEP55 HBA1 ANKRD46 PLIN3 ENPP5 SLC4A1 F5 ERBB3 NCAPG IGFBP3 ADAM9 CHRNA2 HK3 MTF1 FECH HSPA1A CA13 CUX1 CCDC180 FAT4 PTTG1 ORM1 MKRN1 MORN4 CXADR IRS2 LIFR SARDH PRSS2 GPT AREG KLHDC7A BRIP1 METRN SGCD TFDP1 CENPA ACER3 SUSD5 IQCH TRIB1 BUB1 ZNF573 CAVIN2 SLC22A14 SMARCD3 CXCR5 SLC36A1 ABCD2 FHIP1B FAT1 TEF CTSD KCNG2 KANK2 PRUNE2 PRKCG CIT TPST1 NTN4 GRPEL1 MCM4 SOS2 LDHAL6A SMIM10 BICC1 PKM KIFC1 RHAG TRIM32 SFXN2 CCDC150 ANGPT1 IKZF2 TGM2 H1-0 UPP2 DNAJC25 CCNK JUND SPMIP6 EPCIP STRN3 PTGR1 EPB41 MRC2 TOMM7 TRIP13 MYZAP ELMO2 AKAP12 SMIM24 GSPT1 KIF20B SNRPN ANK1 ZBTB46 TOMM40L ZNF215 ITSN1 CCNI2 MIMS2 SLC52A3 MT1F TMEM42 NAIP DTX4 PARPBP HBG1 ITGA8 DAAM2 PRRT4 ZFP37 JUN NCAPH COLGALT2 ACVR1B CENPW CLEC5A RD3L RPS6KL1 ZNF491 H1-10
